Paper: PMC12896015
Gene lists read by software from the paper's tables and supplementary files (Rummagene). Names were converted to human gene symbols, whatever the organism studied; row order is not kept.

Column: 12940_2025_1254_MOESM1_ESM.pdf-0-Gene_s
Genes (13): FOXK2, MCRIP1, CHPT1, CTHRC1, SLC26A8, RPTOR, RUNX3, MAPKAPK3, ALDH3A1, UCN, CCR7, VMP1, IL32

Column: 12940_2025_1254_MOESM1_ESM.pdf-1-LRTM2_CACNA2D4
Genes (10): ARHGAP26, CNGB1, LMTK1, DLGAP2, CDC42EP3, TTYH1, DGKB, PAK1, UCN, CLSTN3
